Paper: PMC10859477
Gene lists read by software from the paper's tables and supplementary files (Rummagene). Names were converted to human gene symbols, whatever the organism studied; row order is not kept.

Column: Table1.xlsx-Supplementary_Table_1-803_autophagy-related_genes
Genes (776): ARSB, PEX14, RAB32, HDAC10, FADD, BCL2, RHEB, PTK6, DDIT3, SOD1, WIPI1, EXOC2, PRKAB1, CCND1, RICTOR, IGF1, DLC1, PPP2R5C, LACRT, OPTN, IL24, COX5A, OPA1, TCIRG1, AKT2, VAMP7, RNF152, CAPN5, DACT1, TRAPPC6A, PRKAR1A, TICAM2, USP33, UCP2, PELP1, EXOC3, TP53, SIN3B, PPP2CB, NFE2L2, CISD2, CLTC, PLD1, USP10, CSNK2A1, YWHAQ, MYC, NRG4, TBC1D17, UBB, XBP1, UBE2L3, ATG12, GFER, BECN1, RAB1A, SIN3A, BDNF, DAPK3, TRIM21, HMOX1, CAMP, CAPN8, PRKCG, TRIM22, ACBD5, MCOLN1, TNFRSF10B, CHMP2B, ERFE, TUFM, GABBR2, ULK3, IRGM, AP1S1, NFKBIA, SERPINH1, RACK1, ATG9B, PKM, TCHP, SUPT5H, SDHB, EP300, RYR2, PEX3, PSEN1, AP2A1, CDKN1A, WDR24, XPO1, NRBF2, CD46, GHRL, CAPN3, DDIT4, CAPN12, PLD2, DRAM2, NLRP4, NLRP6, PINK1, PRKAA2, LAPTM4B, KDR, TNF, FBXL2, NACC1, PTGER2, ATG16L2, BNIP3, CHMP4A, COPZ1, BCL2L1, CHUK, AKT1S1, CHMP6, MVB12A, TELO2, ZC3H12A, P4HB, TRIM13, SH3BP4, CASP2, PIP4K2B, CFLAR, CDKN1B, MAPK3, ATM, ATG4B, NFKBID, TLR5, AKT1, RNF7, HDAC2, CAPN9, EXOC4, IKBKE, VDAC1, PEA15, AURKA, EI24, EPO, CHRND, AP2A2, NOS1, TUSC1, CCL2, TSG101, PDK1, TBC1D9B, ACLY, CAPN7, GOLGA2, PSAP, HGS, CAST, BRCA1, MTCL2, RAPGEF3, BIRC6, BST2, ULK1, SNF8, SIRT2, TBC1D4, VCP, TBC1D10B, CANX, IRS2, CSNK2B, NR1D1, CLTB, TBC1D14, MTMR14, SUPT20H, ATG101, NCF1, PLK2, ANXA7, ALPI, PRKDC, C19orf12, FOS, MAF1, LRSAM1, NOD2, DENND3, TRIM17, TLR9, KIF25, CHMP2A, CHMP3, TLR7, SLC1A5, PPP2R3B, TGFB1, TBC1D7, MAP1LC3A, EXOC8, JUN, TSC2, CCR2, BAX, ARHGAP26, GAPDH, HERC1, ATG10, SPNS1, NAMPT, BAG6, MEGF10, S100A8, APOL1, GRID2, RIPK1, MAP2K2, ZKSCAN3, CSF2, SH3GLB1, ERBIN, MYD88, PIK3CA, MBTPS2, RPTOR, BAG1, NRAS, PARP1, CLTA, IRS4, ITGB1, TP53INP2, AP2M1, ICMT, NEU3, IL33, MDM2, MITF, ENG, HARBI1, TSC1, EIF2AK1, EVA1A, SMAD4, NHLRC1, PAFAH1B2, MAP2K1, RAB24, WDR45, TRIM8, AP1S3, GAB1, LEP, ERN2, STUB1, DCN, HSPB8, IFNGR1, KIF5C, RALGAPB, KRAS, PLEKHF1, WDFY3, MTDH, VPS18, RNASEL, STIM1, USP19, DNAJB1, PRKCA, ARF6, EIF4EBP2, MTOR, AP1G2, PIK3CB, GPR18, SOAT1, ALB, ABL1, FIS1, MAP1S, SCD, LMX1B, UVRAG, RPS6KB1, RGS19, CIP2A, SAR1A, NOD1, SQSTM1, CD38, BID, GSK3B, IFNG, RAC1, PPP2R2C, RALA, CCND3, BIRC2, PLG, ROCK1, MYOCD, TRIM5, MEFV, CHMP4B, TRAPPC5, ZBTB24, EDEM1, PPP2CA, ERBB2, VPS37D, ATG9A, PTPN22, PEX5, SRPX, FKBP1A, LEPR, RRAGC, BCKDHA, KDM4A, DNM3, NUPR1, GNRH2, MAP1LC3B, STX8, WDR6, CTNNB1, BMF, KRT18, NFKB1, EPG5, RAF1, EGFR, EEF2, ALPL, PRKD1, ACKR5, NAF1, ITGA6, CYBB, EIF2AK2, PRKCQ, GOPC, STK11, NRBP2, AP1B1, MID2, PPP1R15A, CAT, IL3, NCOA4, CXCR4, HIVEP2, CASP8, EIF2AK3, TBC1D16, TRAPPC10, EEF1A1, BAD, LAMP1, TMEM74, TBK1, VAMP3, STX17, UBASH3B, TRIB3, NRG2, SIK2, GFAP, PTEN, RASD2, TMBIM6, RELA, RUBCN, AP2B1, EIF2S1, GRP, ARL2, AGTR2, CD4, MAPK10, SVIP, CXCL12, NFKBIE, TP73, PPP2R5A, LETM1, MAPK9, CAPN6, PDPK1, ERN1, KAT8, UBE2A, PDK2, PTPN2, EIF4EBP1, ROCK2, PIK3C3, NLRX1, ERO1A, TBC1D10C, BBC3, SOS1, EXOC7, PTPA, MFN2, WASHC1, PIK3R4, UBE2N, APP, HSPG2, S1PR3, AGER, PPFIA4, AP1M2, MAPK14, TLR1, UBQLN1, SMPD1, NRG1, AGT, CTSD, VPS25, TBC1D25, SYNPO2, HSPA5, KIF5B, TP63, RALB, DNM1, HIF1A, TOMM7, ATG16L1, RRAGA, RB1, PCGF1, VPS36, CAMK4, ATF6, ITGB4, CAPN1, FBXL20, CASP4, TNFSF10, DNAJA3, CLEC12A, WAC, PPP2R5D, ARSA, TRAPPC1, NKX2-3, SREBF2, HSP90AB1, SIDT2, ULK2, BNIP1, SIRT6, DVL2, HSPA8, VDAC3, EIF2AK4, GJA4, CAPN13, EXOC6, MAP3K14, ATG14, USP13, FLT3LG, PDK4, AP1M1, AP1S2, PGAM5, GRB2, GABARAP, TRAF1, KEAP1, NOS2, IGF1R, MMP10, IL11, CTSL, MAP1LC3C, TAB2, DNM2, PIM2, ATG4D, USP30, GATA4, TBC1D10A, ATG7, HSF1, CHMP4C, CASP3, THBS2, NLRC4, HRAS, TPCN1, AGTR1, EPM2A, HSP90AA1, SOX2, AMFR, NQO1, E2F1, LAMP2, CDKN2D, MCOLN3, CAPNS1, NPC1, BAK1, ITPR3, FKBP8, VPS37A, CAPN2, SOD2, CLEC11A, LZTS1, PRKCB, MFSD8, DAPK2, PPP2R3A, RASIP1, TFE3, OSTM1, WIPI2, NBR1, SNAI1, ITGA3, NDRG1, ATG4A, IL6, SPP1, EEF2K, FBXO7, PIP4K2C, EXOC5, GABARAPL1, DICER1, PIK3R1, PIK3R2, PPP2R2D, GNAI3, GABARAPL2, CASP1, DNAJB9, S100A9, APAF1, SGSM2, AP2S1, RRAGD, LRRK2, INSR, ACP2, ABHD5, UBR4, CAPN10, ATF4, PRKCD, SLC3A2, TOP1MT, PPP2R3C, TRAPPC4, ATP13A2, IKBKG, VDAC2, EIF4G1, NOS3, IL17A, HDAC1, SIRT1, PIK3C2B, PPP2R5E, NCR3, MAPT, PPARG, STAM2, DRAM1, FUNDC1, RAB11A, DAP, EPHB2, GRID1, UBC, CTSB, MAPKAP1, NFKBIB, PRNP, IRS1, NGF, ST13, PRKN, TAS1R3, FAS, MET, PRKAA1, TRIM65, PPP2R2B, BOK, MAP4K3, MAPK8, MAP2K4, PIK3C2A, AP1AR, DAP3, SESN1, CAPN11, TFEB, SHC1, VMP1, NRG3, CEBPB, SNCA, TPCN2, TRAPPC3, HDAC6, DNM1L, ABL2, SESN2, VPS37C, ITPR2, HMGB1, SPTSSA, CDKN2A, EIF4EBP3, CTSV, CAPN14, CXCR3, MCL1, PPP2R5B, TMEM59, MAPK1, THPO, ATG2B, STAT1, RUNX1, VPS28, MFN1, PPP2R1A, PLCG1, TLR3, FOXO1, APOL6, VPS39, CAMK1, VPS33A, MBOAT4, MYL3, POLG, RNF5, CLN3, SLC33A1, SCOC, CASP9, AP1G1, UBE2D2, CX3CL1, BCL2L11, STING1, VTI1B, C9orf72, TRAF6, TECPR1, SPHK1, DIRAS3, ATG3, FN1, GAA, BAG3, RB1CC1, MLST8, VAMP8, WDR45B, FKBP1B, CHEK1, QSOX1, BCR, TBC1D9, DUSP4, EIF4G2, EIF4E, ATIC, MTMR3, IL2, PPP2R1B, SORCS2, SMYD3, MAPK8IP1, RAB12, RCAN1, CSHL1, SNRPE, ITPR1, VPS13A, CATSPER4, RAB5A, HTR2B, ATG13, AMBRA1, FLCN, VPS16, AKT3, TLR4, VPS41, TM9SF1, SMAD2, PLA2G4A, ACSL1, INS, ADIPOQ, PAK1, RRAGB, TLR6, ZFYVE1, ATG2A, RAC3, IKBKB, FOXO3, DAPK1, TP53INP1, SPTLC2, SNAP29, TICAM1, AGFG1, ATG4C, IDO1, DEPTOR, SLC7A5, TRAF2, PYCARD, TRAPPC2, STX7, SPTLC1, KLHL24, STK38, BAIAP2, TACR2, PIP4K2A, POLDIP2, RAB7A, VTI1A, LARP1, RAB33B, EXOC1, TBC1D5, NCKAP1, PRR5, TRAPPC8, CYB5A, OCRL, HTT, TRAPPC9, BNIP3L, PLCE1, CISD1, CAPNS2, VEGFA, IL1B, ARNT, GLIPR2, TIGAR, TAB3, SERPINA1, STAM, MAP2K7, EIF2B1, UBE2D3, BIRC5, VPS37B, ATG5, CAMKK2, LAMP3, TRADD, CALCOCO2, NFKBIZ, GPR37, VPS51

Column: Table6.xlsx-Supplementary_Table_6-10_key_AR-DEGs_obtained_by_LASSO
Genes (10): S100A9, NAMPT, CXCL12, TPCN1, MAP2K1, MAPK10, CD38, SNCA, CXCR4, S1PR3

Column: Table7.xlsx-Supplementary_Table_7-The_importance_score_of_15_AR-DEGs_by_RF
Genes (15): CD38, S1PR3, CYBB, CCL2, SPP1, CXCL12, MAP2K1, SNCA, S100A8, MAPK10, TPCN1, CXCR4, S100A9, NAMPT, PLCE1

Column: Table11.xlsx-Supplementary_Table_11-Unnamed_1
Genes (20): FOXF2, SREBF2, S100A9, RELA, CD38, TPCN1, NFIC, MAP2K1, SP1, USF2, GATA2, FOXA1, ESR1, TP53, GATA3, NR2F1, FOXC1, NR3C1, ELK1, CREB1
